Paper: PMC8651142
Gene lists read by software from the paper's tables and supplementary files (Rummagene). Names were converted to human gene symbols, whatever the organism studied; row order is not kept.

Column: pone.0260207.s006.docx-0-Gene
Caption: studies for other types of genes, as induced by other types of ENMs (see **S6 File**)  Summarised reports of gene expression studies for other types of genes, as induced by other types of ENMs.(DOCX)  Click here for additional data file
Genes (11): CXCL8, AKT1, TOLLIP, TLR2, TSC22D3, TLR9, TP53, TLR7, IL6, TIRAP, TRIB3
